Paper: PMC4531811
Gene lists read by software from the paper's tables and supplementary files (Rummagene). Names were converted to human gene symbols, whatever the organism studied; row order is not kept.

Column: 13059_2015_717_MOESM3_ESM.xlsx-SUMO2_co-occurrences-Supplementary_table_2_Co-occurrence_of_K562-TFs_with_SUMO2_peaks_control_and_HS
Genes (98): ARID3A ATF1 ATF3 BACH1 BCL3 BCLAF1 BDP1 BHLHE40 BRF1 BRF2 CBX3 CCNT2 CEBPB CHD1 CHD2 CTCF CTCFL E2F4 E2F6 EGR1 ELF1 ELK1 EP300 ETS1 EZH2 FOS FOSL1 GABPA GATA1 GATA2 GTF2B GTF2F1 GTF3C2 HDAC1 HDAC2 HDAC6 HDAC8 HMGN3 IRF1 JUN JUNB JUND KDM5B MAFF MAFK MAX MAZ MEF2A MXI1 MYC NELFE NFE2 NFYA NFYB NR2C2 NR2F2 NRF1 PHF8 PML POLR2A POLR3A POLR3G RAD21 RBBP5 RCOR1 REST RFX5 SAP30 SETDB1 SIRT6 SIX5 SMARCA4 SMARCB1 SMC3 SP1 SP2 SPI1 SRF STAT1 STAT2 STAT5A TAF1 TAF7 TAL1 TBL1XR1 TBP TEAD4 THAP1 TRIM28 UBTF USF1 USF2 YY1 ZBTB33 ZBTB7A ZNF143 ZNF263 ZNF274
